Paper: PMC13587373
Source: Rummagene, which extracts columns of genes from supplementary tables. Genes are given as human symbols even where the study used another organism, and not in the table's order.

Column: 12935_2026_4406_MOESM1_ESM.docx-1-Terms
Genes (5): THY1 GAPDH TRIM21 CD47 IGF2BP2
